Source: Rummagene, which extracts columns of genes from supplementary tables. Genes are given as human symbols even where the study used another organism, and not in the table's order.

Genes (5): CALR, EGFR, FLT3, KIT, NPM1
Column: 13073_2015_251_MOESM5_ESM.xlsx-v2_2-Unnamed_1

Paper: PMC4671222
